Paper: PMC13773758
Source: Rummagene, which extracts columns of genes from supplementary tables. Genes are given as human symbols even where the study used another organism, and not in the table's order.

Column: v1.xml-Table_2-Gene
Genes (7): HLA-DRB1, SMPDL3A, MTHFD2, PLA2G7, TXNIP, GSTO1, SLC39A8

Column: Table1.pdf-5-Gene
Genes (12): ELANE, GSTO1, MMP8, LCN2, PLA2G7, CD177, SLC39A8, MTHFD2, HLA-DRB1, TXNIP, RETN, SMPDL3A

Column: Table1.pdf-6-gene
Genes (6): PLA2G7, TXNIP, SLC39A8, GSTO1, SMPDL3A, MTHFD2

Column: Table1.pdf-7-HLA-DRB1
Genes (5): CD177, ELANE, MMP8, RETN, LCN2
